Paper: PMC5039188
Gene lists read by software from the paper's tables and supplementary files (Rummagene). Names were converted to human gene symbols, whatever the organism studied; row order is not kept.

Column: fimmu-07-00390.nxml--Toll-like_receptor
Caption: numerous recent studies have demonstrated enhanced TLR expression and signaling in hematopoietic malignancies (Table **1**)  Overview of toll-like receptors associated with hematologic malignanciesTLR1TLR2TLR3TLR4TLR5TLR6TLR7TLR8TLR9TLR10TLR11TLR12TLR13
Genes (10): TLR2 TLR1 TLR7 TLR10 TLR6 TLR5 TLR8 TLR9 TLR4 TLR3
